Gene lists read by software from the paper's tables and supplementary files (Rummagene). Names were converted to human gene symbols, whatever the organism studied; row order is not kept.

Genes (514): ABCC5 ABI2 ABR ACHE ACTB ADA ADCY3 ADCY5 ADGRV1 ADNP ADSL AFF2 AGAP2 AGO1 AGO2 AGO4 AHDC1 AHI1 AHNAK AHNAK2 AKAP9 AKR1C2 ALDH5A1 AMT ANK2 ANK3 ANKRD11 ANXA1 AP2S1 APBB1 APH1A ARHGEF9 ARID1B ARX ASAP2 ASH1L ASTN2 ASXL3 ATIC ATP10A ATP1B1 ATP2B2 ATRX AUTS2 BAZ2B BCKDK BCL11A BICRA BIRC6 BLTP2 BRAF BRF2 BRSK2 BRWD1 BTAF1 C2orf42 CACNA1A CACNA1C CACNA1E CACNA1H CACNA2D3 CACNB2 CAPRIN1 CASK CBX4 CC2D1A CCNG1 CCT4 CD151 CDC42BPB CDH13 CDK13 CDK8 CDKL5 CELF4 CEP41 CGNL1 CHAMP1 CHD2 CHD3 CHD7 CHD8 CHKB CHMP1A CIB2 CIC CLASP1 CNKSR2 CNOT1 CNOT3 CNR1 CNTN4 CNTN6 CNTNAP2 CNTNAP4 COLEC12 CORO1A CPEB4 CREBBP CSDE1 CSNK2A1 CSTF2T CTCF CTNNB1 CTNND2 CTTNBP2 CUL3 CUL7 CUX1 CYFIP1 DCC DDHD2 DDX3X DEAF1 DENND4A DENR DHCR7 DIP2A DIP2C DIS3L2 DIXDC1 DLG2 DLG4 DLGAP1 DLL1 DMPK DNMT3A DOCK7 DPP10 DPYSL2 DSCAM DST DYNC1H1 DYRK1A EBF3 EFR3A EHMT1 EIF3F EIF3G ELAVL3 ELP4 EMSY EP300 EP400 EPHB1 EPHB2 ERBIN ETFB FAM8A1 FAM91A1 FARP1 FAT3 FBXO11 FGFR1 FMR1 FOXG1 FOXP1 FOXP2 GABBR2 GABRB2 GABRB3 GABRG3 GALNT10 GALNT18 GALNT8 GAPVD1 GFAP GGNBP2 GIGYF1 GIGYF2 GLRA2 GNAI1 GNAS GON4L GPC4 GPHN GRIA1 GRIA2 GRID1 GRIK2 GRIK5 GRIN1 GRIN2A GRIN2B GRIP1 GSE1 HCN1 HDAC4 HDLBP HECTD4 HECW2 HERC1 HERC2 HIVEP2 HIVEP3 HMGN1 HNRNPH2 HNRNPU HRAS ICA1 ILF2 INTS6 IQSEC2 IRF2BPL JARID2 KANSL1 KAT2B KAT6A KCNB1 KCNJ10 KCNMA1 KCNQ2 KCNQ3 KCNS3 KDM3B KDM4C KDM5B KDM5C KDM6A KDM6B KIAA0232 KIAA1586 KIRREL3 KMT2A KMT2C KMT2E KMT5B KRABD3 KRAS L1CAM LAMB1 LAMB2 LDB1 LEO1 LMTK3 LRP1 LRRC4C LTN1 LZTR1 MACROD2 MAP1A MAP2K1 MAP2K2 MBD5 MBOAT7 MECP2 MED13 MED13L MEF2C MEGF11 MEIS2 MET MIB1 MICAL2 MKX MPHOSPH8 MSL3 MTHFS MTMR12 MTOR MYH10 MYH9 MYO1E MYO5A MYO9B MYT1L NAA15 NACC1 NAPRT NAV2 NAXD NBEA NCKAP1 NCOA1 NCOR1 NEXMIF NF1 NFE2L3 NFIA NFIX NFKBIL1 NINL NIPBL NLGN1 NLGN2 NLGN3 NLGN4X NLRX1 NR2F1 NR3C2 NR4A2 NRAS NRXN1 NRXN2 NRXN3 NSD1 NSD2 NTNG1 NUAK1 NUDCD2 NUP133 NUP155 OBSCN OCRL OPHN1 OSER1 OTUD7A P2RX5 P4HA2 PACS1 PACS2 PAK2 PAX6 PCCB PCDH11X PCDH19 PCDHA13 PCOLCE PCYT1A PER2 PHB1 PHF12 PHF2 PHF21A PHF3 PHIP PHRF1 PIK3R2 PLCB1 PLEKHA8 PLXNA4 PLXNB1 POGZ POLRMT POMGNT1 PPM1D PPP1CB PPP1R15B PPP1R9B PPP2R5D PPP5C PREX1 PRICKLE1 PRICKLE2 PRKAR1B PRKCA PRKCB PRKD1 PRKD2 PRKDC PRKN PRODH PRPF39 PRR12 PSMD12 PSME4 PTEN PTGES PTGFRN PTK7 PTPN11 QRICH1 RAB2A RAB43 RAF1 RAI1 RALGAPB RBFOX1 RBM27 RELN RERE RFX3 RGL1 RGMA RIC1 RIMS1 RIT1 RNF38 RNPEPL1 RO60 ROBO2 RORB RPS10 RPS6KA3 SAE1 SASH1 SATB1 SBF1 SCAF4 SCN1A SCN2A SCN8A SCP2 SEMA5A SET SETBP1 SETD1A SETD2 SETD5 SETX SGSM3 SHANK1 SHANK2 SHANK3 SHOC2 SIN3A SKI SLC12A5 SLC1A2 SLC25A39 SLC35B1 SLC38A10 SLC6A1 SLC6A13 SLC7A5 SLC9A6 SLCO1C1 SLITRK5 SLX4 SMAD4 SMARCA2 SMARCA4 SMARCC2 SNX5 SON SORCS3 SOS1 SOS2 SOX5 SPARCL1 SPAST SPATA13 SPEN SRCAP SRGAP3 SRPRA SRSF11 ST8SIA2 STK36 STXBP1 STXBP5 SUPT16H SYN1 SYNE1 SYNGAP1 TAF1 TAF6 TANC2 TAOK1 TAOK2 TAOK3 TBC1D23 TBCK TBL1XR1 TBR1 TCF20 TCF3 TCF4 TCF7L2 TEK TENM2 TERF2 TET2 THSD7A TLK2 TM9SF4 TMEM94 TMLHE TNRC6B TRAF7 TRAPPC9 TRIM17 TRIM23 TRIO TRIP12 TRRAP TSC1 TSC2 TSHZ3 TSNARE1 TSPAN17 TTLL5 TUBGCP4 UBE3A UBE3C UBR1 UBR3 UBR4 UBR5 UIMC1 UNC79 UNC80 UPF3B USP15 USP7 USP9X VCP VEZF1 VPS13B WAC WDFY3 WWOX ZC3H4 ZFYVE26 ZMIZ1 ZMYM2 ZMYND11 ZMYND8 ZNF292 ZNF462 ZNF555 ZNF559 ZNF594 ZNF804A
Column: 12264_2021_770_MOESM6_ESM.xls-cASDs-Unnamed_1
Caption: Supplementary file 6 (XLS 655 KB)

Genes (603): AAAS ABCB7 ABCC8 ABCD1 ABHD5 ACAT1 ACTA2 ACTC1 ACTG1 ACTN2 ACTN4 ACVR1 ACVR2B ACVRL1 ADAM9 ADD1 AFG3L2 AGA AGL AGPS AGT AHCY AIP AK1 AK2 AKT2 ALAS2 ALDH3A2 ALG1 ALG12 ALG3 ALG6 ALG8 ALG9 ALMS1 ALPL ALS2 AP3B1 ARFGEF2 ARHGAP26 ARHGEF12 ARHGEF9 ARL6 ARSA ASAH1 ASL ASPSCR1 ATG16L1 ATN1 ATP1A2 ATP2A2 ATP2C1 ATXN1 ATXN10 ATXN2 ATXN3 AURKA AXIN1 AXIN2 BARD1 BBS1 BBS2 BBS4 BBS5 BBS7 BCKDHB BCL10 BCOR BCR BCS1L BEAN1 BEST1 BMP2 BMPR2 BSCL2 BUB1B C3 CA2 CA4 CACNA1A CAPN3 CAV1 CAVIN1 CBX2 CCDC50 CCND1 CD81 CDAN1 CDC73 CDK5RAP2 CDKAL1 CDKN1C CFH CHIC2 CHM CHMP4B CHN1 CISD2 CLCN7 CLN3 CLN5 CNBP COG1 COG4 COG5 COG7 COG8 COL1A1 COL1A2 COL3A1 COL4A5 COL5A2 COL6A1 COL6A2 COX15 COX6B1 CPAP CPOX CRB1 CRTAP CRYAB CST3 CSTB CTNS CTSC CYBA CYLD CYP27A1 CYP4V2 D2HGDH DBT DCTN1 DDB2 DES DIAPH1 DICER1 DKC1 DLD DLL3 DNASE1 DNM2 DPAGT1 DPM1 DPM3 ECE1 ECM1 EDN3 EDNRA EDNRB EFHC1 EFNB1 ELN ELP1 EMD EMG1 ENG EP300 EPB41 EPCAM EPHX1 EPM2A ERBB2 ERCC2 ERCC3 ERCC4 ERCC6 ERCC8 ETV6 EWSR1 EXT2 F12 FAH FAM161A FANCC FASTKD2 FBLN5 FBXO7 FECH FGD4 FGF14 FGFR2 FGFR3 FHL1 FIG4 FKBP10 FKRP FLCN FLNA FLNB FOXC1 FOXRED1 FUCA1 FUS FXN FZD4 GAA GABRG2 GALE GALNS GALT GARS1 GBA1 GBE1 GCSH GDAP1 GFAP GJB1 GJB6 GJC2 GLB1 GLDC GLI3 GLIS2 GLRX5 GLUD1 GM2A GMPS GNAS GNB3 GNE GNPAT GNS GOLGA5 GOSR2 GP1BB GPD2 GPI GRHPR GSDME GSN GTF2H5 GUCA1A GUSB GYG1 HADH HAX1 HBA1 HBA2 HCCS HCN4 HEXA HEXB HLA-DQB1 HLCS HMBS HMGA1 HPRT1 HPS1 HR HSPB1 HSPB3 HSPB8 HSPD1 HTRA1 HTRA2 HTT IDH2 IDH3B IDUA IFT122 IFT80 IGF2BP2 IKBKG IL10RB IMPDH1 INSR IQCB1 IRS1 IRS2 ITGA7 ITGB2 ITPKC ITPR1 JAG1 JAK2 JUP KARS1 KCNA1 KCNA5 KCNH2 KCNJ11 KCNK9 KIF1B KIF5A KIT KLF11 KLF6 KRAS KRT10 LAMP2 LARGE1 LBR LCA5 LCAT LEMD3 LFNG LIG4 LITAF LMNA LOXL1 LPL LRP5 LTBP3 LZTS1 MAD1L1 MAN2B1 MAPK10 MAPK8IP1 MCCC1 MCCC2 MCM6 MCOLN1 MED25 MEN1 MFN2 MINPP1 MKKS MKS1 MLH1 MLH3 MLLT10 MMAA MMAB MMADHC MN1 MOGS MPDU1 MPI MSH2 MSH6 MSX1 MTMR2 MUTYH MVK MXI1 MYC MYH11 MYH14 MYH9 MYO6 NAGLU NBN NCOA4 NCSTN NDP NDRG1 NDUFA10 NDUFA12 NDUFA13 NDUFA2 NDUFA9 NDUFS3 NDUFS4 NDUFS7 NDUFS8 NEFH NEUROD1 NF2 NOG NOTCH1 NOTCH2 NPC1 NPC2 NPHP4 NPM1 NPPA NPR2 NR4A3 NRAS NRL NSD3 NUP214 NUP62 OAT ODC1 OFD1 OGG1 OPCML OPTN OSTM1 OTX2 P3H1 PABPN1 PALB2 PANK2 PARK7 PC PCCA PCCB PCM1 PDE6B PDE8B PDGFRA PDHA1 PDYN PEX1 PEX10 PEX13 PEX14 PEX19 PEX26 PEX3 PEX5 PFKM PHB1 PHF6 PHGDH PHKA2 PHKB PHKG2 PHYH PICALM PINK1 PITPNM3 PKD1 PKD2 PLA2G6 PLEKHM1 PLOD1 PLP1 PMM2 PMP22 PNKP POLG POLH POLR1C POLR1D POMT1 POMT2 PORCN POU3F4 PPIB PPOX PPP2R2B PPT1 PRCC PRKAG2 PRKAR1A PRKCG PRKCH PRNP PROM1 PRPF3 PRPF31 PRPF8 PRPH2 PRPS1 PRX PSAT1 PSENEN PSPH PTCH1 PTCH2 PTHLH PTPN1 PTPRJ PYGM RAB7A RB1 RBM8A RDH5 RDX RECQL4 REEP1 RFT1 RFX5 RFXANK RFXAP RGR RLBP1 RNASEH2A RNASEH2B RNF139 RNF6 RP2 RP9 RPL11 RPL35A RPS10 RPS19 RPS24 RPS7 RYR2 SAMHD1 SBF2 SCARB2 SCN1B SCN3B SCN4B SCO2 SDC3 SDCCAG8 SDHA SDHB SDHC SEC23B SELENON SEMA4A SERPINB6 SERPING1 SETX SGCB SH2B3 SH3BP2 SIX3 SIX5 SLC11A2 SLC16A1 SLC16A2 SLC22A5 SLC25A22 SLC25A38 SLC25A4 SLC33A1 SLC3A1 SLC40A1 SMAD9 SMARCB1 SMPD1 SNAI2 SNCA SNCB SNRNP200 SNTA1 SOD1 SOS1 SOX10 SOX2 SOX9 SPART SPG7 SPTAN1 SPTBN2 SPTLC1 SPTLC2 SQSTM1 SRD5A3 STAT3 STK11 STOX1 STX16 SUFU SUMF1 SURF1 SYNE2 TAP1 TAP2 TARDBP TBP TCAP TCOF1 TDP1 TF TFR2 TGFB3 TGFBR1 TGFBR2 TGIF1 THRB TMEM43 TNNI3 TOPORS TPM1 TPM2 TPP1 TREX1 TRIM24 TRIM33 TRIM37 TRIOBP TRIP11 TSG101 TTBK2 TTC8 TTR TUBA1A TWNK UBR1 UCHL1 UROD UROS USP9Y VAPB VCL VHL VWF WASHC5 WDR35 WDR36 WHRN WNK1 WWOX XPA XPC XRCC3 XYLT2 YARS1 ZEB1 ZFHX3 ZFPM2 ZIC2 ZIC3 ZNF592
Column: 12264_2021_770_MOESM6_ESM.xls-True_negative-Supplemental_Table_S5_Lists_of_cASDs_True_negative_genes_EWML_genes_and_DAWN_genes
Caption: Supplementary file 6 (XLS 655 KB)

Genes (605): AAAS ABCB7 ABCC8 ABCD1 ABHD5 ACAT1 ACTA2 ACTC1 ACTG1 ACTN2 ACTN4 ACVR1 ACVR2B ACVRL1 ADAM9 ADD1 AFG3L2 AGA AGL AGPS AGT AHCY AIP AK1 AK2 AKT2 ALAS2 ALDH3A2 ALG1 ALG12 ALG3 ALG6 ALG8 ALG9 ALMS1 ALPL ALS2 AP3B1 ARFGEF2 ARHGAP26 ARHGEF12 ARHGEF9 ARL6 ARSA ASAH1 ASL ASPSCR1 ATG16L1 ATN1 ATP1A2 ATP2A2 ATP2C1 ATXN1 ATXN10 ATXN2 ATXN3 AURKA AXIN1 AXIN2 BARD1 BBS1 BBS2 BBS4 BBS5 BBS7 BCKDHB BCL10 BCOR BCR BCS1L BEAN1 BEST1 BMP2 BMPR2 BSCL2 BUB1B C3 CA2 CA4 CACNA1A CAPN3 CAV1 CAVIN1 CBX2 CCDC50 CCND1 CD81 CDAN1 CDC73 CDK5RAP2 CDKAL1 CDKN1C CFH CHIC2 CHM CHMP4B CHN1 CISD2 CLCN7 CLN3 CLN5 CNBP COG1 COG4 COG5 COG7 COG8 COL1A1 COL1A2 COL3A1 COL4A5 COL5A2 COL6A1 COL6A2 COX15 COX6B1 CPAP CPOX CRB1 CRTAP CRYAB CST3 CSTB CTNS CTSC CYBA CYLD CYP27A1 CYP4V2 D2HGDH DBT DCTN1 DDB2 DES DIAPH1 DICER1 DKC1 DLD DLL3 DNASE1 DNM2 DPAGT1 DPM1 DPM3 ECE1 ECM1 EDN3 EDNRA EDNRB EFHC1 EFNB1 ELN ELP1 EMD EMG1 ENG EP300 EPB41 EPCAM EPHX1 EPM2A ERBB2 ERCC2 ERCC3 ERCC4 ERCC5 ERCC6 ERCC8 ETV6 EWSR1 EXT2 F12 FAH FAM161A FANCC FASTKD2 FBLN5 FBXO7 FECH FGD4 FGF14 FGFR2 FGFR3 FHL1 FIG4 FKBP10 FKRP FLCN FLNA FLNB FOXC1 FOXRED1 FUCA1 FUS FXN FZD4 GAA GABRG2 GALE GALNS GALT GARS1 GBA1 GBE1 GCSH GDAP1 GFAP GJB1 GJB6 GJC2 GLB1 GLDC GLI3 GLIS2 GLRX5 GLUD1 GM2A GMPS GNAS GNB3 GNE GNPAT GNS GOLGA5 GOSR2 GP1BB GPD2 GPI GRHPR GSDME GSN GTF2H5 GUCA1A GUSB GYG1 HADH HAX1 HBA1 HBA2 HCCS HCN4 HEXA HEXB HLA-DQB1 HLCS HMBS HMGA1 HPRT1 HPS1 HR HSPB1 HSPB3 HSPB8 HSPD1 HTRA1 HTRA2 HTT IDH2 IDH3B IDUA IFT122 IFT80 IGF2BP2 IKBKG IL10RB IMPDH1 INSR IQCB1 IRS1 IRS2 ITGA7 ITGB2 ITPKC ITPR1 JAG1 JAK2 JUP KARS1 KCNA1 KCNA5 KCNH2 KCNJ11 KCNK9 KIF1B KIF5A KIT KLF11 KLF6 KRAS KRT10 LAMP2 LARGE1 LBR LCA5 LCAT LEMD3 LFNG LIG4 LITAF LMNA LOXL1 LPL LRP5 LTBP3 LZTS1 MAD1L1 MAN2B1 MAPK10 MAPK8IP1 MCCC1 MCCC2 MCM6 MCOLN1 MED25 MEN1 MFN2 MINPP1 MKKS MKS1 MLH1 MLH3 MLLT10 MMAA MMAB MMADHC MN1 MOGS MPDU1 MPI MSH2 MSH6 MSX1 MTMR2 MUTYH MVK MXI1 MYC MYH11 MYH14 MYH9 MYO6 NAGLU NBN NCOA4 NCSTN NDP NDRG1 NDUFA10 NDUFA12 NDUFA13 NDUFA2 NDUFA9 NDUFS3 NDUFS4 NDUFS7 NDUFS8 NEFH NEUROD1 NF2 NOG NOTCH1 NOTCH2 NPC1 NPC2 NPHP4 NPM1 NPPA NPR2 NR4A3 NRAS NRL NSD3 NUP214 NUP62 OAT ODC1 OFD1 OGG1 OPCML OPTN OSTM1 OTX2 P3H1 PABPN1 PALB2 PANK2 PARK7 PC PCCA PCCB PCM1 PDE6B PDE8B PDGFRA PDHA1 PDYN PEX1 PEX10 PEX13 PEX14 PEX19 PEX26 PEX3 PEX5 PFKM PHB1 PHF6 PHGDH PHKA2 PHKB PHKG2 PHYH PICALM PINK1 PITPNM3 PKD1 PKD2 PLA2G6 PLEKHM1 PLOD1 PLP1 PMM2 PMP22 PNKP POLG POLH POLR1C POLR1D POMT1 POMT2 PORCN POU3F4 PPIB PPOX PPP2R2B PPT1 PRCC PRKAG2 PRKAR1A PRKCG PRKCH PRNP PROM1 PRPF3 PRPF31 PRPF8 PRPH2 PRPS1 PRX PSAT1 PSENEN PSPH PTCH1 PTCH2 PTHLH PTPN1 PTPRJ PYGM RAB7A RB1 RBM8A RDH5 RDX RECQL4 REEP1 RFT1 RFX5 RFXANK RFXAP RGR RLBP1 RNASEH2A RNASEH2B RNF139 RNF6 RP2 RP9 RPL11 RPL35A RPS10 RPS19 RPS24 RPS7 RYR2 SAMHD1 SBF2 SCARB2 SCN1B SCN3B SCN4B SCO2 SDC3 SDCCAG8 SDHA SDHB SDHC SEC23B SELENON SEMA4A SERPINB6 SERPING1 SETX SGCB SH2B3 SH3BP2 SIX3 SIX5 SLC11A2 SLC16A1 SLC16A2 SLC22A5 SLC25A22 SLC25A38 SLC25A4 SLC33A1 SLC3A1 SLC40A1 SMAD9 SMARCB1 SMPD1 SNAI2 SNCA SNCB SNRNP200 SNTA1 SOD1 SOS1 SOX10 SOX2 SOX9 SPART SPG7 SPTAN1 SPTBN2 SPTLC1 SPTLC2 SQSTM1 SRD5A3 STAT3 STK11 STOX1 STX16 SUFU SUMF1 SURF1 SYNE2 TAFAZZIN TAP1 TAP2 TARDBP TBP TCAP TCOF1 TDP1 TF TFR2 TGFB3 TGFBR1 TGFBR2 TGIF1 THRB TMEM43 TNNI3 TOPORS TPM1 TPM2 TPP1 TREX1 TRIM24 TRIM33 TRIM37 TRIOBP TRIP11 TSG101 TTBK2 TTC8 TTR TUBA1A TWNK UBR1 UCHL1 UROD UROS USP9Y VAPB VCL VHL VWF WASHC5 WDR35 WDR36 WHRN WNK1 WWOX XPA XPC XRCC3 XYLT2 YARS1 ZEB1 ZFHX3 ZFPM2 ZIC2 ZIC3 ZNF592
Column: 12264_2021_770_MOESM6_ESM.xls-True_negative-Unnamed_1
Caption: Supplementary file 6 (XLS 655 KB)

Genes (2331): AAK1 ABCA2 ABCA3 ABCB9 ABCC8 ABCC9 ABCG4 ABI2 ABR ACACA ACHE ACOT7 ACRV1 ACSL6 ACSS3 ACTG1 ACTL6B ACTN1 ACTN2 ACTN4 ACTR1A ACTR3 ACVR1B ACVR2A ADAM11 ADAM18 ADAM22 ADAM23 ADAM29 ADAM7 ADAMTS3 ADAMTS5 ADAMTS6 ADAMTSL3 ADARB1 ADARB2 ADCY1 ADCY10 ADCY2 ADCY8 ADCYAP1 ADCYAP1R1 ADD2 ADGRB2 ADGRB3 ADGRG2 ADGRL1 ADGRL2 ADGRL3 ADGRV1 ADNP ADORA1 ADRA1A ADRA2A ADRB1 ADRB3 ADRM1 AFF2 AFF3 AGAP1 AGAP2 AGPAT1 AGTR2 AHI1 AJAP1 AK5 AKAP11 AKAP5 AKAP6 AKAP7 AKAP9 AKT1 AKT3 ALDOA ALDOB ALK AMBN AMD1 AMER2 AMOT AMPH ANK1 ANK2 ANK3 ANKRD12 ANKRD17 ANKRD34C ANKRD50 ANKS1B ANO3 ANOS1 ANP32A ANP32B AP2M1 AP2S1 AP3B2 AP3S1 APBA1 APBA2 APBB2 APC APC2 APLP1 APLP2 APOL5 APP APPBP2 AQP4 AR ARF1 ARF3 ARF5 ARHGAP20 ARHGAP32 ARHGAP33 ARHGAP35 ARHGAP5 ARHGDIA ARHGEF11 ARHGEF12 ARHGEF4 ARHGEF7 ARHGEF9 ARID1A ARID2 ARID4A ARID4B ARK2C ARL3 ARL4C ARL6IP1 ARNT2 ARPC1A ARPC1B ARPC2 ARPC3 ARPC4 ARPC5 ARPC5L ARPP19 ARPP21 ARRDC3 ASB4 ASCL1 ASIC1 ASIC2 ASTN1 ASTN2 ATAT1 ATF2 ATMIN ATN1 ATP11A ATP1A2 ATP1A3 ATP1B1 ATP1B2 ATP2A2 ATP2B1 ATP2B2 ATP2B3 ATP5PB ATP6AP1 ATP6V0A1 ATP6V0B ATP6V0C ATP6V0D1 ATP6V1A ATP6V1B2 ATP6V1F ATP6V1G2 ATP8A1 ATP8A2 ATRNL1 ATRX ATXN1 ATXN10 AUTS2 AZIN1 B3GALT2 B3GAT1 B4GALNT1 B4GALT6 BAALC BACH2 BAD BAG6 BAIAP2 BAIAP3 BANF1 BAP1 BASP1 BAZ2B BBLN BCAN BCAP31 BCAS2 BCHE BCL11A BCL11B BCL7A BCL7B BCLAF1 BDNF BEAN1 BEND6 BEX1 BHLHE40 BICD1 BICD2 BICRAL BMERB1 BMI1 BMP7 BMPR1A BMPR2 BPTF BRD1 BRD2 BRD3 BRINP1 BRINP2 BRINP3 BRSK2 BSG BSN BTBD2 BTBD3 BTBD8 BTG1 BUB3 BUD31 BZW1 C11orf58 C14orf132 C1QL1 C1orf21 CA1 CA10 CA11 CA14 CA4 CAB39 CABP1 CABYR CACNA1A CACNA1B CACNA1C CACNA1D CACNA1E CACNA1G CACNA1I CACNA2D1 CACNA2D2 CACNA2D3 CACNB1 CACNB2 CACNB3 CACNB4 CACNG2 CACNG3 CACNG4 CADM1 CADM2 CADM3 CADM4 CADPS CALB1 CALB2 CALCA CALCR CALM1 CALM2 CALM3 CALY CAMK1G CAMK2A CAMK2B CAMK2G CAMK2N1 CAMK2N2 CAMK4 CAMKK2 CAMKV CAMSAP1 CAMSAP2 CAMTA1 CAND1 CAP1 CAP2 CAPNS1 CAPZB CARTPT CASK CBLN1 CBLN4 CBX1 CBX3 CBX4 CBX6 CCDC181 CCDC6 CCK CCKBR CCNA1 CCND2 CCNG2 CCNT2 CCT2 CCT5 CCT6A CD200 CD81 CDC123 CDC34 CDC37 CDC42 CDH10 CDH11 CDH12 CDH13 CDH18 CDH19 CDH2 CDH20 CDH4 CDH6 CDH7 CDH8 CDK14 CDK16 CDK19 CDK20 CDK5R1 CDK6 CDKL2 CDKN1B CDKN2D CDO1 CELF2 CELF3 CELF4 CELSR2 CELSR3 CEND1 CEP170 CEP350 CEP68 CERS6 CETN1 CFHR4 CFL1 CGA CHAD CHD3 CHD4 CHD5 CHD7 CHD9 CHGA CHGB CHL1 CHN2 CHRD CHRDL1 CHRM2 CHRM3 CHRM5 CHRNA3 CHRNA4 CHRNA7 CHRNA9 CHRNB3 CHST1 CIC CIMIP4 CITED1 CKMT1B CLASP1 CLASP2 CLCN4 CLDN10 CLDN18 CLIC1 CLIP2 CLIP3 CLOCK CLPTM1 CLSTN2 CLSTN3 CLTA CLTB CLTC CLUL1 CNGA3 CNGB1 CNGB3 CNIH3 CNKSR2 CNMD CNNM1 CNNM2 CNOT3 CNOT4 CNR1 CNTFR CNTN1 CNTN2 CNTN4 CNTN6 CNTNAP1 CNTNAP2 COL4A3 COL4A4 COL4A6 COL8A1 COL9A1 COL9A2 COLGALT2 COPE COPS3 COPS5 CORO2B COX8A CPE CPEB1 CPEB2 CPEB4 CPLX2 CPNE6 CPNE8 CPSF1 CRABP1 CREB1 CREB5 CREBBP CRH CRHBP CRHR1 CRISP1 CRMP1 CRTAC1 CRYBA2 CSE1L CSMD1 CSMD3 CSN2 CSNK1A1 CSNK1D CSNK1E CSNK1G2 CSNK2B CSPG5 CSRNP2 CSRNP3 CTBP1 CTBP2 CTCF CTDSPL2 CTIF CTNNA2 CTNNA3 CTNND2 CUL1 CUL2 CUX2 CX3CL1 CXXC4 CYFIP2 CYLC1 CYLC2 CYP26A1 CYP26B1 CYP2A6 CYP2A7 CYP2C8 CYP2C9 CYP2E1 CYP3A43 CYP46A1 CYRIA DAAM2 DAB1 DACH1 DAPK1 DBN1 DBP DCBLD2 DCC DCHS2 DCLK1 DCLK2 DCP2 DCT DCTN1 DCUN1D1 DCUN1D4 DCX DDT DDX1 DDX25 DDX3X DDX5 DEK DENND5A DGKB DGKG DGKI DGKZ DHX15 DICER1 DIO2 DIP2C DIRAS2 DISC1 DKK2 DLC1 DLG2 DLG3 DLG4 DLG5 DLGAP1 DLGAP2 DLGAP4 DLL1 DLL3 DLX1 DLX2 DLX5 DMD DMTN DMXL2 DNAH7 DNAJA1 DNAJB5 DNAJB6 DNAJC6 DNER DNM1 DNM3 DOC2A DOCK3 DOCK4 DOCK9 DOK5 DOK6 DPF1 DPF3 DPM1 DPP10 DPP6 DPYSL2 DPYSL3 DPYSL4 DPYSL5 DR1 DRAP1 DRD1 DRD2 DRD5 DRP2 DSCAM DSCAML1 DST DSTYK DTNA DTNB DTX3 DUSP1 DUSP5 DUSP6 DUSP8 DYNC1I1 DYNLL1 DYRK1A DZIP1 E2F3 EBF3 ECEL1 EDA EDDM3A EDIL3 EDN3 EDNRB EED EFCC1 EFHC2 EFHD1 EFHD2 EFNA3 EFNB2 EFNB3 EGR3 EGR4 EIF1AX EIF4A1 EIF4E EIF4ENIF1 EIF5 EIF6 ELAVL2 ELAVL3 ELAVL4 ELF2 ELK1 ELMO1 ELMOD1 ELOC ELOVL2 ELOVL4 EMX1 EMX2 EN2 ENAH ENC1 ENO1 ENO2 ENOX1 ENSA ENTPD3 ENTREP2 EP300 EPB41L1 EPB41L3 EPB41L4B EPC2 EPCIP EPHA3 EPHA4 EPHA5 EPHA7 EPHB1 EPHB2 EPHB3 EPN2 EPPIN ERBB3 ERBB4 ERBIN ERC1 ERC2 ERICH3 ESR1 ESR2 ESRRG ETF1 ETFA ETNPPL ETS2 ETV1 ETV5 EXTL3 EYA1 EYA4 F8A1 FABP7 FAIM2 FAM110B FAM131A FAM131B FAM13B FAM13C FAM169A FAM184A FAM193A FAM32A FAM89B FARP1 FASN FAT3 FBN2 FBXL14 FBXL2 FBXL7 FBXO11 FBXO21 FBXW11 FBXW7 FETUB FEV FEZ1 FEZF2 FGD1 FGF1 FGF12 FGF13 FGF14 FGF5 FGF7 FGF9 FGFR2 FGFR3 FHL5 FHOD3 FIBP FIGN FKBP1A FKBP1B FKBP8 FLNA FLRT1 FLRT2 FLRT3 FLT1 FMN2 FMR1 FNBP1 FNDC3A FNDC4 FNDC5 FOLH1 FOS FOXA1 FOXA2 FOXD3 FOXF2 FOXG1 FOXJ2 FOXJ3 FOXN3 FOXP1 FRAS1 FRMD4A FRMPD1 FRMPD4 FRY FSCN1 FSD1 FSHR FSTL4 FUT9 FXR2 FXYD7 FYN FZD4 G3BP2 GAB1 GABBR1 GABBR2 GABRA1 GABRA2 GABRA3 GABRA4 GABRA5 GABRB1 GABRB2 GABRB3 GABRD GABRG2 GABRG3 GABRR1 GAD1 GAD2 GALNT13 GALNT16 GAP43 GAPDH GARNL3 GARRE1 GAS7 GATAD2B GDAP1L1 GDF10 GDF6 GDI1 GET3 GFAP GFPT2 GFRA2 GFRA4 GHRHR GHSR GLO1 GLRA1 GLRA2 GLRA3 GLRB GLS GLS2 GLYAT GMFB GNAI1 GNAI3 GNAL GNAO1 GNAQ GNAS GNAZ GNB1 GNB2 GNB5 GNG13 GNG3 GNG4 GNRHR GOLGA8A GP2 GP5 GPC5 GPI GPLD1 GPM6A GPM6B GPR12 GPR137C GPR162 GPR17 GPR176 GPR22 GPR50 GPR52 GPR6 GPR85 GPR88 GPRASP1 GPRC5B GPS1 GRAMD1B GRB10 GREB1 GRIA1 GRIA2 GRIA3 GRIA4 GRID1 GRIK1 GRIK2 GRIK3 GRIK5 GRIN1 GRIN2A GRIN2B GRINA GRK3 GRM1 GRM2 GRM3 GRM5 GRM6 GRM7 GRM8 GRP GSE1 GSK3A GSK3B GSTA4 GSTM5 GTF3C1 GUCA1A GUCY1A1 GUCY1A2 GUCY1B1 H1-10 H2AZ1 H2AZ2 H3-3B HABP2 HAO1 HAP1 HAPLN1 HAT1 HCN4 HCRTR2 HDAC2 HDAC4 HDGFL3 HECTD2 HECW1 HELZ HERC1 HERC2 HEY1 HGS HIC2 HIF1A HIF3A HIP1 HIPK1 HIPK2 HIVEP2 HLA-B HLA-C HLA-E HLA-F HLA-G HLF HLTF HMG20A HMGA1 HMGA2 HMGB2 HMGCLL1 HMGCR HMGN2 HMGXB4 HNRNPA2B1 HNRNPA3 HNRNPC HNRNPD HNRNPDL HNRNPH3 HNRNPK HNRNPR HNRNPU HNRNPUL1 HOMER3 HOXB8 HOXC11 HOXD1 HOXD3 HOXD4 HOXD9 HPCA HPCAL1 HPCAL4 HPRT1 HRG HRH3 HRK HS3ST2 HS6ST3 HSF2 HSP90AA1 HSPA12A HSPE1 HTR1A HTR1E HTR2A HTR2C HTR3A HTR5A HTR6 HTR7 ICA1 ICAM5 ID2 ID4 IDH3G IDS IER2 IFNA10 IFNA14 IFNA16 IFNA5 IFNGR2 IFT25 IGF1 IGF1R IGSF21 IGSF3 IL17A IL1RAPL1 IL1RAPL2 INA INPP5A INSIG1 INSM1 IP6K1 IPO9 IQSEC3 IRS1 IRS2 ISL1 ITGB8 ITPKA ITPR1 ITSN1 IVNS1ABP JAG2 JAKMIP2 JARID2 JOSD1 JPH3 JUN JUNB JUND KALRN KANK1 KAT6A KAT6B KAZN KBTBD2 KCNA1 KCNA4 KCNA5 KCNA6 KCNAB1 KCNAB2 KCNB1 KCNB2 KCNC1 KCNC3 KCNC4 KCND2 KCND3 KCNF1 KCNH2 KCNH7 KCNIP1 KCNIP2 KCNIP4 KCNJ1 KCNJ10 KCNJ12 KCNJ3 KCNJ4 KCNJ6 KCNJ9 KCNK1 KCNK10 KCNK12 KCNK2 KCNK3 KCNMA1 KCNMB2 KCNMB4 KCNN3 KCNQ2 KCNQ3 KCNS1 KCNS3 KCNV1 KCNV2 KCTD16 KDM4B KDM6B KHDRBS1 KHDRBS2 KHDRBS3 KIAA0232 KIAA0319 KIAA0408 KIAA1549L KIDINS220 KIF1A KIF1B KIF21B KIF2A KIF3A KIF3C KIF5A KIF5C KIRREL3 KIT KLC1 KLF12 KLF6 KLF7 KLHDC3 KLHDC8A KLHL1 KLHL3 KLHL35 KLHL4 KMT2A KMT5B KPNA2 KPNA3 KPNB1 KRAS KRT35 KRT38 KYAT1 L1CAM LALBA LAMP5 LARGE1 LARP1 LBR LDB2 LDHA LDLRAD4 LDOC1 LEF1 LEFTY1 LEMD3 LGI1 LGR5 LHCGR LHX1 LHX2 LIMCH1 LITAF LMO3 LMO4 LRCH2 LRFN5 LRP12 LRP1B LRP2 LRP4 LRP6 LRP8 LRRC3B LRRC4 LRRC49 LRRC4C LRRC8B LRRN1 LRRN2 LRRN3 LRRTM2 LRRTM4 LSAMP LSM14A LSM3 LSM4 LSM5 LSM7 LUZP2 LY6H LYPD1 LYST LZTS1 LZTS3 MAB21L1 MAB21L2 MACF1 MACROH2A1 MADCAM1 MADD MAGEA10 MAGEL2 MAGI1 MAGI2 MAGI3 MAGOH MAML1 MAMLD1 MAP1A MAP1B MAP1S MAP2 MAP2K1 MAP2K2 MAP2K4 MAP3K10 MAP3K12 MAP3K5 MAP3K7 MAP3K9 MAP4K4 MAP6 MAP7D1 MAPK1 MAPK10 MAPK11 MAPK4 MAPK6 MAPK8 MAPK8IP1 MAPK8IP2 MAPK9 MAPRE1 MAPRE2 MAPRE3 MAPT MARCKS MARCKSL1 MARK1 MARK3 MARK4 MASP1 MATR3 MAZ MBNL1 MBNL2 MBOAT2 MBOAT7 MBP MC2R MCF2 MCF2L MCHR1 MCL1 MDGA1 MECP2 MED13 MED13L MEF2C MEF2D MEGF10 MEIS1 MEIS2 MEOX2 MFAP3L MGAT4B MGAT4C MICU2 MIER1 MIF MINK1 MKX MLANA MLF2 MLLT11 MLLT3 MMADHC MMD MMP16 MMP24 MNT MOB4 MOBP MOG MOXD1 MPDZ MPP2 MPP3 MPPED1 MPPED2 MRFAP1L1 MRPL3 MSH2 MSI1 MSL1 MSX1 MSX2 MT3 MTA1 MTCH1 MTCL1 MTF2 MTMR4 MTMR7 MTMR8 MTMR9 MTPN MTSS1 MTSS2 MTUS1 MTUS2 MUSK MVB12B MXD4 MYBPC1 MYCBP2 MYCN MYEF2 MYH10 MYO15A MYO16 MYO5A MYOD1 MYRF MYRIP MYT1 MYT1L N4BP2L1 NAA11 NAB1 NAB2 NACAD NALF1 NALF2 NAP1L2 NAP1L3 NAPA NAV1 NAV2 NAV3 NBEA NCALD NCAM1 NCAM2 NCAN NCDN NCOA1 NCOA2 NCOA3 NCOA6 NCOR1 NDEL1 NDP NDRG4 NDST3 NDST4 NDUFS8 NEBL NECTIN3 NEDD4L NEDD8 NEFH NEFL NEFM NEGR1 NELL1 NELL2 NETO1 NEURL1 NEUROD1 NEUROD2 NEUROD6 NEUROG2 NEXMIF NF1 NFASC NFAT5 NFIB NFIX NHLH1 NHLH2 NHS NIPBL NIPSNAP2 NKAIN1 NKAIN2 NKX2-2 NKX3-2 NLGN1 NLGN4Y NLK NMBR NME2 NME5 NMNAT2 NMT2 NNAT NODAL NOL4 NONO NOP10 NOS1 NOS1AP NOVA1 NOVA2 NOX1 NPAS2 NPAS3 NPAS4 NPEPPS NPTX1 NPTX2 NPTXR NPY NPY1R NPY2R NPY5R NR0B1 NR1D1 NR2E1 NR2F1 NR3C1 NR3C2 NR4A2 NR4A3 NR5A2 NRCAM NREP NRG1 NRG2 NRIP1 NRIP3 NRK NRN1 NRP1 NRP2 NRSN2 NRXN1 NRXN2 NRXN3 NSFL1C NSG1 NSG2 NSMF NTF3 NTNG1 NTRK2 NTRK3 NTSR2 NUAK1 NUDT11 NUP153 NXPE4 NXPH1 OAZ1 OCA2 ODF1 OGDHL OGT OLFM1 OLFM3 OLIG2 OMG ONECUT2 OPA1 OPCML OPN1SW OPRK1 OPRPN OR12D3 OR1A1 OR2B2 OR2F2 OR2W1 OR3A1 OR52A1 OR7A5 OSBPL8 OTUB1 OTUD4 OTX2 P4HB PABPN1 PACRG PAFAH1B1 PAIP1 PAK3 PAK5 PAK6 PALM PALM2AKAP2 PAPOLA PAPPA PAPPA2 PARK7 PARM1 PAX2 PAX3 PAX4 PAX6 PAX7 PBX1 PBX3 PCBP1 PCBP3 PCDH10 PCDH11X PCDH11Y PCDH17 PCDH19 PCDH7 PCDH8 PCDH9 PCDHA1 PCDHA10 PCDHA11 PCDHA12 PCDHA13 PCDHA2 PCDHA3 PCDHA4 PCDHA6 PCDHA7 PCDHA8 PCDHA9 PCDHAC1 PCDHAC2 PCDHB11 PCDHB4 PCDHB6 PCDHGC3 PCGF2 PCGF3 PCLO PCMT1 PCNA PCNX2 PCP4 PCSK1 PCSK1N PCSK2 PCSK6 PCYT1B PDCD10 PDE10A PDE11A PDE1A PDE1B PDE1C PDE2A PDE4A PDE4B PDE4D PDE8B PDGFRA PDIA2 PDS5B PDYN PDZD2 PDZRN4 PEF1 PEG10 PEG3 PENK PEX5L PFDN2 PFKP PFN1 PFN2 PGAM1 PGAP1 PGBD5 PGK1 PGM2L1 PHC2 PHF12 PHF2 PHF3 PHLDB1 PHLPP1 PHLPP2 PHOX2B PHYHIP PHYHIPL PI15 PI4KA PIEZO2 PIK3R1 PIK3R3 PIP4K2B PIP5K1B PIP5K1C PITPNA PITPNB PJA2 PKD1 PKIA PKM PKN1 PKNOX2 PKP4 PLA2G6 PLCB1 PLCB4 PLCH1 PLCL1 PLCXD3 PLD3 PLD5 PLK2 PLLP PLP1 PLPPR1 PLPPR2 PLPPR4 PLPPR5 PLXNA2 PLXNC1 PMP2 PNMA2 PNMA8A PNN POGZ POLR2A POLR2B POLR2E POLR2K POMP POR POU3F1 POU3F2 POU3F4 POU4F1 POU4F2 POU6F1 POU6F2 PPARGC1A PPEF1 PPFIA2 PPFIA3 PPFIA4 PPIB PPM1B PPM1D PPM1E PPME1 PPP1CA PPP1CB PPP1CC PPP1R10 PPP1R12A PPP1R15A PPP1R17 PPP1R1A PPP1R9A PPP2CA PPP2R1A PPP2R2A PPP2R2B PPP2R2C PPP2R3A PPP2R5B PPP2R5C PPP2R5E PPP3CA PPP3CB PPP3R1 PPP4C PPP6C PRCC PRDM2 PRDM8 PRDX1 PREX1 PRKACB PRKAR1A PRKAR1B PRKAR2B PRKCA PRKCB PRKCE PRKCG PRKCI PRKCZ PRKD1 PRKG1 PRKN PRL PRLR PRMT8 PROX1 PRRX1 PRSS12 PRSS3 PRUNE2 PSD PSD2 PSD3 PSIP1 PSMA1 PSMA2 PSMA3 PSMA4 PSMA5 PSMA6 PSMA7 PSMB1 PSMB3 PSMB4 PSMB6 PSMB7 PSMC1 PSMC2 PSMC3 PSMC4 PSMC5 PSMC6 PSMD1 PSMD10 PSMD11 PSMD12 PSMD13 PSMD14 PSMD2 PSMD3 PSMD4 PSMD6 PSMD8 PSME4 PTBP1 PTBP2 PTCH1 PTCH2 PTEN PTGER3 PTGES3 PTH2R PTHLH PTMA PTN PTOV1 PTP4A2 PTPRB PTPRD PTPRK PTPRN PTPRN2 PTPRO PTPRR PTPRT PTPRU PTPRZ1 PTS PUF60 PUM1 PUM2 PURA PURB PURG QKI R3HDM1 RAB11A RAB11FIP2 RAB14 RAB15 RAB1A RAB21 RAB26 RAB33A RAB39B RAB3A RAB3B RAB5C RAB5IF RAB6A RAB6B RAB9B RABAC1 RABGAP1 RABGAP1L RAC1 RAD21 RAD23B RAI2 RALGAPA1 RALGPS1 RALY RALYL RAN RANBP9 RAP1B RAP1GAP RAP1GDS1 RAP2A RAPGEF2 RAPGEF4 RAPGEF5 RAPGEFL1 RARB RASGRF1 RASL10A RASL11B RB1CC1 RBFOX1 RBFOX2 RBM10 RBM39 RBM5 RBM8A RBMS3 RBP4 RBX1 RCAN2 RCHY1 RCN2 RCVRN REEP1 REEP2 RELA RELN RERE RET REV3L RFPL2 RFPL3 RFX3 RFX4 RGS11 RGS17 RGS4 RGS6 RGS7 RHAG RHBDL1 RHO RHOA RHOT1 RIC3 RICTOR RIMBP2 RIMKLA RIMS1 RIMS2 RIMS3 RIMS4 RIT2 RLF RNF11 RNF111 RNF139 RNF144A RNF19B RNF38 RNF4 RNF41 RNF44 RNFT2 RO60 ROBO1 ROBO2 ROCK2 RORB RPH3A RPRM RPS6KA2 RPS6KA3 RPS6KA5 RPS6KA6 RRH RS1 RSBN1 RSRC2 RTF1 RTN1 RTN2 RTN3 RTN4 RUFY3 RUNDC3A RUNDC3B RUNX1 RUNX1T1 RUNX2 RXRB RXRG RYBP RYR2 RYR3 SACS SALL1 SALL2 SALL3 SAMD14 SASH1 SATB1 SATB2 SCAF8 SCAMP1 SCAMP5 SCAPER SCD5 SCG2 SCG3 SCG5 SCHIP1 SCN10A SCN11A SCN1A SCN2A SCN2B SCN3A SCN3B SCN4B SCN8A SCRG1 SCRN1 SCTR SEC61G SECISBP2L SEMA3A SEMA4C SEMA4F SEMA4G SEMA5A SEMA6A SEMA6D SERPINI1 SERTAD2 SET SETBP1 SEZ6L SEZ6L2 SF3A2 SFPQ SFRP1 SFSWAP SFTPC SGCD SGIP1 SGSM2 SH3BGRL3 SH3GL2 SH3GL3 SH3GLB2 SH3TC2 SHANK2 SHC2 SHC3 SHISAL1 SHOC2 SHOX SHOX2 SHROOM2 SIAH1 SIGLEC6 SIN3B SIPA1L1 SIRT1 SIX3 SIX6 SLBP SLC12A5 SLC17A1 SLC17A6 SLC17A7 SLC1A1 SLC1A2 SLC1A6 SLC22A13 SLC22A17 SLC23A2 SLC24A2 SLC24A3 SLC24A4 SLC25A22 SLC25A27 SLC25A36 SLC26A4 SLC2A13 SLC30A3 SLC32A1 SLC34A1 SLC35F1 SLC38A1 SLC3A1 SLC45A2 SLC4A3 SLC4A4 SLC4A8 SLC60A1 SLC6A1 SLC6A12 SLC6A15 SLC6A2 SLC6A5 SLC7A9 SLC8A1 SLC8A2 SLC9A6 SLCO1A2 SLCO1C1 SLCO5A1 SLIT1 SLIT2 SLIT3 SLITRK1 SLITRK2 SLITRK3 SLITRK4 SLITRK5 SMAD3 SMAD6 SMAD7 SMARCA1 SMARCA2 SMARCA4 SMARCA5 SMARCC2 SMARCD1 SMC3 SMCP SMPD3 SNAP25 SNAP91 SNCA SNCAIP SNCB SNN SNPH SNRPB SNRPD3 SNRPE SNRPF SNRPG SNRPN SNTG1 SNX27 SOBP SOCS5 SON SORBS2 SORCS1 SORCS3 SOX1 SOX10 SOX11 SOX2 SOX21 SOX3 SOX4 SOX5 SOX6 SOX9 SP3 SP4 SPAG6 SPAG9 SPAM1 SPAST SPATA2 SPEN SPIN1 SPINT3 SPOCK1 SPOCK2 SPOCK3 SPON1 SPRED1 SPRED2 SPRY2 SPTAN1 SPTB SPTBN2 SPTBN4 SRC SRCIN1 SRGAP1 SRGAP3 SRP9 SRPK2 SRRM4 SRSF1 SRSF10 SRSF11 SRSF2 SRSF3 SRSF5 SRSF9 SS18L1 SSBP2 SSNA1 SST SSTR1 SSTR2 SSX2IP ST18 ST6GAL2 ST6GALNAC5 ST8SIA1 ST8SIA2 ST8SIA3 ST8SIA5 STAG1 STAG2 STARD13 STC1 STC2 STK24 STK25 STK32B STK39 STMN2 STMN4 STOML1 STRAP STRN3 STRN4 STS STUM STX16 STX1A STX6 STXBP1 STXBP5L STXBP6 SUB1 SULT4A1 SUMO1 SUMO3 SUSD4 SUZ12 SV2A SV2B SV2C SYCP1 SYN1 SYN2 SYN3 SYNCRIP SYNDIG1 SYNE1 SYNGR3 SYNJ1 SYNJ2 SYT1 SYT11 SYT13 SYT17 SYT4 SYT5 SYT7 TAAR2 TAC1 TACC1 TACC2 TAF4 TAFA5 TAGLN2 TAGLN3 TAL1 TAPBP TARDBP TAS2R14 TAS2R16 TBC1D30 TBC1D9 TBCA TBCB TBL1XR1 TBR1 TBX1 TBX5 TCAF1 TCF12 TCF4 TCP1 TDG TEAD1 TENM2 TENM4 TENT4A TERF2IP TEX15 TGFA TGFB2 TGM4 THRA THRB THSD7A THY1 TIAM1 TIMP1 TKT TLE1 TLE4 TLE5 TLK1 TLK2 TLL2 TLN2 TMCC1 TMCC2 TMEFF1 TMEM121B TMEM132B TMEM147 TMEM151B TMEM163 TMEM35A TMEM47 TMEM59L TMSB10 TMSB15A TNIK TNKS TNRC6B TOGARAM1 TOP1 TOP2B TOPBP1 TOPORS TOX TOX3 TP53INP2 TPBG TPI1 TPPP TRA2B TRAPPC8 TRH TRHDE TRIB2 TRIL TRIM10 TRIM2 TRIM23 TRIM28 TRIM3 TRIM33 TRIM36 TRIM37 TRIM48 TRIM9 TRIO TRIP12 TRMT9B TRO TRPA1 TRPC3 TRPC6 TRPC7 TRPM1 TRPM3 TRPS1 TSC1 TSC22D2 TSHB TSHZ2 TSPAN5 TSPAN7 TSPO TSPOAP1 TSPYL2 TTC3 TTC9 TTLL7 TTPA TTYH1 TUB TUBA1B TUBA1C TUBB TUBB2A TUBB2B TUBB3 TUBB4A TUBB4B TULP4 TUSC3 TUT4 TXN TXNDC9 TYRO3 TYRP1 UBA1 UBA2 UBE2A UBE2D2 UBE2D3 UBE2E3 UBE2G1 UBE2I UBE2M UBE2N UBE2S UBE2V2 UBE3A UBL3 UBQLN2 UBR5 UBXN7 UCHL1 UCHL3 UFD1 UGT8 ULK1 ULK2 UNC13A UNC5C UPF1 UQCRC1 USP1 USP11 USP12 USP14 USP22 USP33 USP46 USP6 USP7 USP9X UST VAMP2 VANGL2 VASH1 VAT1L VBP1 VEZF1 VGF VGLL4 VIP VIPR2 VLDLR VN1R1 VSNL1 VSTM2A VXN WAC WASF1 WASF3 WDFY3 WDR1 WDR47 WFDC1 WIF1 WNK1 WNT10B WNT2 WNT2B WSB1 WSB2 WSCD1 WSCD2 WTAP XPO1 XRCC5 XYLT1 YKT6 YTHDF2 YTHDF3 YWHAB YWHAE YWHAG YWHAH YWHAQ YWHAZ YY1 ZBTB18 ZBTB20 ZBTB4 ZBTB7A ZC3H11A ZC3H15 ZCCHC12 ZCCHC14 ZDHHC17 ZFHX4 ZFP91 ZFPM2 ZFYVE9 ZIC1 ZIC2 ZIC3 ZIC4 ZIM2 ZMAT4 ZMIZ1 ZMYM2 ZMYM4 ZMYND11 ZNF148 ZNF207 ZNF217 ZNF236 ZNF281 ZNF287 ZNF292 ZNF365 ZNF385D ZNF423 ZNF532 ZNF536 ZNF609 ZNF711 ZNF804A ZNF821 ZNHIT1 ZNRF1 ZYX ZZZ3
Column: 12264_2021_770_MOESM6_ESM.xls-EWML-Unnamed_2
Caption: Supplementary file 6 (XLS 655 KB)

Paper: PMC8783018 (part 6 of 9)
